Paper: PMC5720660
Source: Rummagene, which extracts columns of genes from supplementary tables. Genes are given as human symbols even where the study used another organism, and not in the table's order.

Column: APJCP-18-2519.nxml--Genes
Caption: (Addgene plasmid # 24167) or 50 pmol siRNAs for SUV39H1 and HP1α (GenePharma Co) (**Table 1**)  Sequences of Primers and Small Interfering RNAs Used in This StudyPrimers for real-time PCRß-actinRB1CCNA2CDKN2ACDK2JMJD3UTXSUV39H1HP1aBCL2Cyclin E1NFKB1Primers for ChIPGAPDHSENP1Small interfering RNAsNon-specific controlHP1α
Genes (11): BCL2, CCNA2, CDK2, CDKN2A, GAPDH, KDM6A, KDM6B, NFKB1, RB1, SENP1, SUV39H1
